Gene lists read by software from the paper's tables and supplementary files (Rummagene). Names were converted to human gene symbols, whatever the organism studied; row order is not kept.

Genes (20): SLC2A1, CD82, CA2, MCM5, PRKCI, PTPN12, JAK1, FLOT2, S100A4, PPP2CB, CLDN4, ITGB3, CXADR, FLOT1, LAMC2, COL4A1, FAM3C, NRP1, CD36, CDC16
Column: fendo-14-1137648.nxml--PG_Genes
Caption: CD82, SLC2A1, CLDN4 CXADR, FAM3C, ITGB3, PRKCI, JAK1, LAMC2, S100A4, and CDC16, respectively ( **Table 2**)  Top 20 core EMT-related DEPs based on the number of paired proteinsFLOT1FLOT2CD36PPP2CBPTPN12CA2COL4A1NRP1MCM5CD82SLC2A1CLDN4CXADRFAM3CITGB3PRKCIJAK1LAMC2S100A4CDC16

Paper: PMC10020714
